Paper: PMC6308093
Gene lists read by software from the paper's tables and supplementary files (Rummagene). Names were converted to human gene symbols, whatever the organism studied; row order is not kept.

Column: CAM4-7-6317-s001.docx-0-Genes
Caption: of lung cancer using NCBI database combining with the minor allele frequency (MAF) (Table **S1**)  Click here for additional data file
Genes (5): ERCC1 MLH3 OGG1 POLR1G PPP1R13L
